Gene lists read by software from the paper's tables and supplementary files (Rummagene). Names were converted to human gene symbols, whatever the organism studied; row order is not kept.

Genes (88): ABCC9, ACSL5, ACTBL2, ADAMTSL1, AFAP1, AKR1B15, ALOX5, AMACR, ANGPTL2, ARPP21, BAALC, BIVM-ERCC5, C4BPB, CA2, CA9, CCDC183, CCL3, CCL3L3, CCL5, CCN2, CDH16, CHST9, CLEC4E, CLYBL, COL23A1, CPA4, CREB3L3, CRLF2, CRTAM, DES, DIRAS2, DOCK3, DPEP1, EGR1, EPB41L4B, EVI2B, FAM107A, FOS, FXYD2, GBP4, GPRC5A, HBEGF, HCFC1R1, HDAC9, HTRA1, IFITM10, IGFBP3, IGFBP5, IGSF9, IL6, IL7R, ITGA6, KCNQ3, KIAA0408, KLRC1, LMF1, MARCHF4, MISP, MSLN, MYH6, NCF2, NPIPA8, OASL, PAH, PCDH1, PDCD1LG2, PI16, PLXNA2, PODXL, PPP1R1A, PRIMA1, PTGDS, RGS4, RSAD2, SFRP2, SLAMF7, SLC7A11, SLCO4C1, SNX22, SPN, SUSD4, TMEM163, TMEM37, TRABD2B, TRAF1, TRIM55, TRIM6-TRIM34, VAV3
Column: 12967_2024_5354_MOESM3_ESM.xlsx-Sheet1-gene_id

Genes (89): ABCC9, ACSL5, ACTBL2, ADAMTSL1, AFAP1, AKR1B15, ALOX5, AMACR, ANGPTL2, ARPP21, BAALC, BIVM-ERCC5, C4BPB, CA2, CA9, CCDC183, CCL3, CCL3L1, CCL5, CCN2, CDH16, CHST9, CLEC4E, CLYBL, COL23A1, CPA4, CREB3L3, CRLF2, CRTAM, DES, DIRAS2, DOCK3, DPEP1, EGR1, EPB41L4B, EVI2B, FAM107A, FOS, FXYD2, GBP4, GPRC5A, HBEGF, HCFC1R1, HDAC9, HTRA1, IFITM10, IGFBP3, IGFBP5, IGSF9, IL6, IL7R, ITGA6, KCNQ3, KIAA0408, KLRC1, LMF1, MARCHF4, MATR3, MISP, MSLN, MYH6, NCF2, NPIPA8, OASL, PAH, PCDH1, PDCD1LG2, PI16, PLXNA2, PODXL, PPP1R1A, PRIMA1, PTGDS, RGS4, RSAD2, SFRP2, SLAMF7, SLC7A11, SLCO4C1, SNX22, SPN, SUSD4, TMEM163, TMEM37, TRABD2B, TRAF1, TRIM55, TRIM6-TRIM34, VAV3
Column: 12967_2024_5354_MOESM3_ESM.xlsx-Sheet1-gene_name

Paper: PMC11149187
